Paper: PMC8438319
Source: Rummagene, which extracts columns of genes from supplementary tables. Genes are given as human symbols even where the study used another organism, and not in the table's order.

Column: DataSheet_1.xlsx-L_vs_P-TopGene_anova_SINGULAR_analysis
Caption: against CD4, CD45RO, CD69, HLADR, CD25, PD-1, and CXCR5 as previously described (42) (see **Supplemental Table 1**)  Click here for additional data file
Genes (123): ABRACL, ANP32B, ARPC3, ATF4, ATP5F1B, ATP5MF, CALM3, CCND2, CCT7, CD74, CFL1, CHCHD2, COMMD6, CORO1A, COX6A1, COX7B, EEF1D, EIF2S2, EIF3K, EIF5A, ERH, FBL, FDPS, FTH1, FUS, GAPDH, GPI, H1-2, H1-3, H1-4, H2AZ1, H2AZ2, H3-3B, H4C3, HLA-DPB1, HLA-DRA, HMGB2, HMGN1, HNRNPA1, HNRNPC, HNRNPDL, HSP90AA1, HSP90AB1, HSPA5, HSPB1, HSPE1, IL2RA, KLRB1, LAPTM5, LDHA, LPXN, LSM7, MCM7, MT-ATP6, MT-ATP8, MT-CO2, MT-CO3, MT-CYB, MT-ND1, MT-ND2, MT-ND3, MT-ND4, MT-ND4L, MT-ND5, MYL6, NDUFB8, NDUFB9, NOP10, OASL, OAZ1, PFN1, PGK1, PHB2, PLAAT4, POMP, PPIA, PSMB9, PSMD8, PTMA, RAN, RBX1, RHOC, RPL22L1, RPL23, RPL23A, RPL39, RPL4, RPL5, RPS15A, RPS2, RPS24, RPS27, RPS27L, RPS6, S100A11, SEC61B, SEC61G, SERBP1, SHMT2, SLC25A3, SLC25A5, SNRPB, SNRPD1, SNRPD3, SNRPE, SNRPF, SNRPG, STMN1, SUB1, TBCA, TK1, TMSB4X, TPI1, TUBA1B, TUBA1C, TUBA4A, TUBB4B, TXN, TYMS, U2AF1, UBE2D3, VDAC1, VDAC2

Column: DataSheet_1.xlsx-L-_vs_P-TopGene_anova_SINGULAR_analysis
Caption: against CD4, CD45RO, CD69, HLADR, CD25, PD-1, and CXCR5 as previously described (42) (see **Supplemental Table 1**)  Click here for additional data file
Genes (107): ARF1, ARPC1B, ATF4, ATP5F1A, ATP5F1B, ATP5MC3, ATP5MF, BRK1, CALM1, CCND3, CD2, CD3D, CD53, CD74, CFL1, CHCHD2, CORO1A, COX6A1, COX8A, CYTIP, EIF5A, ENO1, FBL, FTH1, FUS, GSTO1, H1-2, H1-3, H2AZ1, H2AZ2, H3-3B, H4C3, HILPDA, HLA-C, HLA-DPA1, HLA-DPB1, HLA-DRA, HLA-DRB1, HMGB2, HNRNPA1, HNRNPDL, HNRNPK, HSP90AB1, HSPA8, IFITM1, IFITM2, IL32, ILF2, KLRB1, LAPTM5, LDHA, LPXN, MCM7, MT-CO2, MT-CO3, MT-ND1, MT-ND2, MT-ND4, MT-ND4L, MT-ND5, MYL6, NDUFA6, OST4, PFDN2, PFN1, PGK1, PLAAT4, PPIA, PSMA3, PSMA4, PSMB4, PTMA, RAN, RBX1, RHOC, RPL22, RPL22L1, RPL23, RPL39, RPS15A, RPS19, RPS27, RPS27L, RPS6, RRM2, S100A10, S100A11, SEC61G, SERBP1, SLC25A5, SNRPB, SNRPD1, SNRPE, SNRPG, SSBP1, STMN1, TBCA, TK1, TMBIM6, TPT1, TUBA1B, TUBA4A, TUBB4B, TXN, UCP2, UQCRB, XRCC6

Column: DataSheet_1.xlsx-L-_vs_L-TopGene_anova_SINGULAR_analysis
Caption: against CD4, CD45RO, CD69, HLADR, CD25, PD-1, and CXCR5 as previously described (42) (see **Supplemental Table 1**)  Click here for additional data file
Genes (10): BRK1, CCR7, CD3D, CD74, COX6C, HLA-C, ILF2, RPL22, S100A6, UQCRB

Column: DataSheet_1.xlsx-U-_vs_L--TopGene_anova_SINGULAR_analysis
Caption: against CD4, CD45RO, CD69, HLADR, CD25, PD-1, and CXCR5 as previously described (42) (see **Supplemental Table 1**)  Click here for additional data file
Genes (17): ARPC1B, CCND3, COMMD6, ERH, FXYD5, H1-3, H4C3, HSPA8, IL32, MT-CO2, MT-CO3, PFDN5, RHOA, RPL18A, TUBA1C, TUBB4B, UCP2
